Paper: PMC4872805
Gene lists read by software from the paper's tables and supplementary files (Rummagene). Names were converted to human gene symbols, whatever the organism studied; row order is not kept.

Column: v1.xml-Table_1-Sirtuin
Genes (7): SIRT1 SIRT2 SIRT3 SIRT4 SIRT5 SIRT6 SIRT7
